Paper: PMC8127541
Gene lists read by software from the paper's tables and supplementary files (Rummagene). Names were converted to human gene symbols, whatever the organism studied; row order is not kept.

Column: IID3-9-583.nxml--Patients
Caption: 46 genes involved in the pathogenesis of agammaglobulinemia, CVID, and IEI immune‐dysregulation disorders (Table **1A**)  IEI‐related molecular analysis through a specific IEI targeted gene panelPt.1CR2PRF1TCF3TNFRSF13BAICDACECR1LRBAPt.7TNFRSF6
Genes (8): ADA2, AICDA, CR2, FAS, LRBA, PRF1, TCF3, TNFRSF13B
